Paper: PMC12715955 (part 3 of 3)
Source: Rummagene, which extracts columns of genes from supplementary tables. Genes are given as human symbols even where the study used another organism, and not in the table's order.

Column: 11689_2025_9644_MOESM9_ESM.xlsx-F20-HGNC_symbol
Genes (444): ABLIM3, ACSL6, ADAM19, ADAMTS19, ADAMTS2, ADRA1B, ADRB2, AFAP1L1, AFF4, ANKHD1, ANKHD1-EIF4EBP3, ANXA6, APBB3, ARAP3, ARHGAP26, ARHGEF37, ARL10, ARSI, ATOX1, ATP10B, ATP6V0E1, B4GALT7, BNIP1, BOD1, BRD8, BTNL3, BTNL8, BTNL9, C1QTNF2, C5orf15, C5orf24, C5orf46, C5orf47, C5orf52, C5orf58, CAMK2A, CAMLG, CANX, CATSPER3, CBY3, CCDC69, CCNG1, CCNI2, CCNJL, CD14, CD74, CDC23, CDC25C, CDC42SE2, CDHR2, CDKL3, CDX1, CHSY3, CLINT1, CLK4, CLTB, CNOT6, CNOT8, COL23A1, CPEB4, CPLX2, CREBRF, CSF1R, CSF2, CSNK1A1, CTNNA1, CXCL14, CXXC5, CYFIP2, CYSTM1, DBN1, DCANP1, DCTN4, DDX41, DDX46, DELE1, DIAPH1, DNAJC18, DND1, DOCK2, DOK3, DPYSL3, DRD1, DUSP1, EBF1, ECSCR, EFCAB9, EGR1, EIF4E1B, EIF4EBP3, ERGIC1, ETF1, F12, FABP6, FAF2, FAM114A2, FAM13B, FAM153A, FAM193B, FAM53C, FAT2, FAXDC2, FBLL1, FBXO38, FBXW11, FCHSD1, FGF1, FGF18, FGFR4, FLT4, FNDC9, FNIP1, FOXI1, FSTL4, G3BP1, GABRA1, GABRA6, GABRB2, GABRG2, GABRP, GALNT10, GARIN3, GDF9, GEMIN5, GFPT2, GFRA3, GLRA1, GM2A, GMCL2, GNPDA1, GPR151, GPRIN1, GPX3, GRIA1, GRK6, GRM6, GRPEL2, GRXCR2, HAND1, HARS1, HARS2, HAVCR1, HAVCR2, HBEGF, HDAC3, HIGD2A, HINT1, HK3, HMGXB3, HMHB1, HMMR, HNRNPA0, HNRNPAB, HNRNPH1, HRH2, HSPA4, HSPA9, HTR4, IGIP, IK, IL12B, IL13, IL17B, IL3, IL4, IL5, IL9, INSYN2B, IRF1, IRGM, ISOC1, ITK, JADE2, JAKMIP2, KCNIP1, KCNMB1, KCTD16, KDM3B, KIAA1191, KIF20A, KIF3A, KIF4B, KLHL3, LARP1, LARS1, LCP2, LEAP2, LECT2, LMAN2, LRRTM2, LSM11, LTC4S, LYRM7, MACROH2A1, MAML1, MAPK9, MARCOL, MAT2B, MATR3, MED7, MEIKIN, MFAP3, MGAT1, MGAT4B, MINAR2, MRNIP, MRPL22, MSANTD5, MSX2, MXD3, MYOT, MYOZ3, MZB1, N4BP3, NDFIP1, NDST1, NDUFA2, NEURL1B, NEUROG1, NHP2, NIPAL4, NKX2-5, NME5, NMUR2, NOP16, NPM1, NR3C1, NRG2, NSD1, NSG2, NUDCD2, OR2V1, OR2V2, OR2Y1, OR4F3, P4HA2, PAIP2, PANK3, PCBD2, PCDH1, PCDH12, PCDHA1, PCDHA10, PCDHA11, PCDHA12, PCDHA13, PCDHA2, PCDHA3, PCDHA4, PCDHA5, PCDHA6, PCDHA7, PCDHA8, PCDHA9, PCDHAC1, PCDHAC2, PCDHB1, PCDHB10, PCDHB11, PCDHB12, PCDHB13, PCDHB14, PCDHB15, PCDHB16, PCDHB2, PCDHB3, PCDHB4, PCDHB5, PCDHB6, PCDHB7, PCDHB8, PCDHB9, PCDHGA1, PCDHGA10, PCDHGA11, PCDHGA12, PCDHGA2, PCDHGA3, PCDHGA4, PCDHGA5, PCDHGA6, PCDHGA7, PCDHGA8, PCDHGA9, PCDHGB1, PCDHGB2, PCDHGB3, PCDHGB4, PCDHGB5, PCDHGB6, PCDHGB7, PCDHGC3, PCDHGC4, PCDHGC5, PCYOX1L, PDE6A, PDGFRB, PDLIM4, PDLIM7, PFDN1, PFN3, PHYKPL, PITX1, PKD2L2, PLAC8L1, POU4F3, PPARGC1B, PPP1R2B, PPP2CA, PPP2R2B, PRELID1, PRELID2, PROB1, PROP1, PRR7, PSD2, PTTG1, PURA, PWWP2A, RAB24, RACK1, RAD50, RANBP17, RAPGEF6, RARS1, RASGEF1C, RBM22, RBM27, REEP2, RELL2, RGS14, RMND5B, RNF130, RNF14, RNF145, RNF44, RPL26L1, RPS14, RUFY1, SAP30L, SAR1B, SCGB3A1, SCGB3A2, SEC24A, SEPTIN8, SFXN1, SGCD, SH3PXD2B, SH3RF2, SH3TC2, SHROOM1, SIL1, SIMC1, SKP1, SLC22A4, SLC22A5, SLC23A1, SLC25A2, SLC25A48, SLC26A2, SLC34A1, SLC35A4, SLC36A1, SLC36A2, SLC36A3, SLC4A9, SLC6A7, SLIT3, SLU7, SMAD5, SMIM23, SMIM3, SMIM32, SMIM33, SNCB, SOWAHA, SOX30, SPARC, SPATA24, SPDL1, SPINK1, SPINK13, SPINK14, SPINK5, SPINK6, SPINK7, SPINK9, SPOCK1, SPRY4, SQSTM1, SRA1, STC2, STING1, STK10, STK32A, SYNPO, TAF7, TBC1D9B, TCERG1, TCF7, TCOF1, TENM2, TGFBI, THG1L, THOC3, TIFAB, TIGD6, TIMD4, TLX3, TMCO6, TMED9, TNIP1, TRIM41, TRIM52, TRIM7, TRPC7, TSPAN17, TTC1, TXNDC15, UBE2B, UBE2D2, UBLCP1, UBTD2, UIMC1, UNC5A, UQCRQ, VDAC1, WDR55, WNT8A, WWC1, XTBD1, YIPF5, ZBED8, ZCCHC10, ZFP2, ZFP62, ZMAT2, ZNF300, ZNF346, ZNF354A, ZNF354B, ZNF354C, ZNF454, ZNF879
